Paper: PMC13144537
Gene lists read by software from the paper's tables and supplementary files (Rummagene). Names were converted to human gene symbols, whatever the organism studied; row order is not kept.

Column: 41467_2026_70470_MOESM6_ESM.xlsx-spatial_TME_celltype_programs-Oligo
Genes (42): GJB1, GPR37, QDPR, FTH1, PDLIM2, PLLP, ERMN, TMEM278, ANLN, NDRG1, APOD, DBNDD2, MAL, GRB14, CSRP1, MOBP, BCAS1, NR1I4, FA2H, PLP1, OPALIN, ASPA, MYRF, CLDN11, CD9, IL33, CRYAB, TSPAN2, KLK6, CNP, GLTP, ENPP2, PLEKHB1, C4B, HAPLN2, MBP, PPP1R14A, MOG, MAG, GSN, SLC44A1, NKX6-2

Column: 41467_2026_70470_MOESM6_ESM.xlsx-spatial_location_programs-OC_AC
Genes (44): MOBP, DBNDD2, FA2H, TSPAN2, MOG, BCAS1, PTGDS, CSRP1, PLLP, NR1I4, APOD, C1QA, NDRG1, TSC22D4, SEPTIN4, PPP1R14A, S100A6, CRYAB, TMEM278, CTSD, SLC44A1, CLDN11, GSN, GFAP, ENPP2, PLEKHB1, MAL, QDPR, ERMN, CD9, MAG, OPALIN, FTH1, C4B, APOE, SCD5, PLP1, CNP, GPR37, MBP, TUBB4A, PACS2, DBI, GATM
